Gene lists read by software from the paper's tables and supplementary files (Rummagene). Names were converted to human gene symbols, whatever the organism studied; row order is not kept.

Genes (427): ABCC3 ACADVL ACSL6 AEN AHCY AHR AIMP2 AKIRIN1 ALDOC ALG3 AMD1 ANP32B APEX1 APMAP ARAP2 ARF3 ARPC5 ATIC ATP5ME ATP6AP2 ATP6V0A1 ATP6V0B ATP6V0D1 ATP6V0E1 B3GALT4 B3GNT2 BAIAP3 BAZ1A BBS9 BCL6 BECN1 BID BMAL1 BOP1 BSPRY BTBD2 BZW2 C14orf93 CAD CALY CAMTA1 CAP1 CBS CCDC92 CCNA2 CCNB1 CCNL2 CCT3 CD164 CD320 CD69 CD83 CD8A CD9 CDT1 CENPE CENPM CENPN CENPU CEP104 CERT1 CFAP43 CGREF1 CHP1 CLIP1 CLN6 CLSTN3 CLTC CNNM1 COCH CORO2B COX5A CREBL2 CSE1L CTSS CYB5R1 CYP27B1 DAZAP1 DDX1 DDX54 DEF6 DENND2D DHFR DHX58 DIRAS3 DKC1 DLL3 DNAAF2 DNAJB9 DOC2A DRAM1 DSCC1 DTYMK DUSP22 DYM E2F1 E2F3 EEF1B2 EEF1G EFCAB14 EIF4EBP1 ELOVL6 EMC1 EPB41L1 EPS15L1 ERAP1 ERBB3 EXOSC5 FADS3 FAM111A FAM216A FAM3C FASN FAXDC2 FBL FBXO3 FBXO42 FBXO5 FJX1 FKBP2 FKBP4 FLAD1 FOXO1 FRMD8 FTSJ1 GABARAPL1 GATAD2A GATM GCGR GFI1 GINS2 GJC1 GMPS GNB1 GNL3 GOT2 GPHN GPR63 GPS2 GTPBP1 H1-10 HBQ1 HDGF HLA-B HLA-DPA1 HNRNPA0 HNRNPDL HOXD3 HRH3 HSPA9 HYI IGF2BP3 IL13RA1 IL18R1 ILF3 ILK INPP1 IQCB1 IRF1 ITGA3 ITGA7 ITGAX ITGB2 JAK1 KATNB1 KEAP1 KIAA0319L KIF15 KIF3A KLHL36 KPNA6 LAMP1 LASP1 LCP2 LDB1 LEPR LIG3 LMBRD1 LMNB2 LPCAT3 LSM2 LSM3 LSM4 LSM7 LST1 LTB MACF1 MACROD1 MACROH2A2 MAN1C1 MAN2B2 MAP1A MAP3K12 MAPK1 MAPRE2 MARCHF3 MAZ MCM2 MEAF6 MFN2 MFSD1 MICALL2 MIF MKRN1 MRPL15 MRPL3 MRPL4 MRPL44 MRPL48 MRPS2 MTA1 MTCH1 MTERF3 MTF1 MTHFD2 MTHFR MUL1 MYO1C NAE1 NARS2 NCAPG NCDN NDRG4 NEK11 NETO2 NFE2L1 NFKBIE NGFR NME1 NOP14 NPM1 NQO2 NR3C1 NRG1 NTHL1 NUCLEOLIN NUDT11 ODC1 OSBPL2 P4HA2 PAICS PCGF3 PEA15 PER3 PEX14 PFN2 PHTF1 PIGT PIMREG PITPNM1 PJA2 PLAAT3 PLCB3 PLCXD1 PLEKHF2 PLK1 PLXNC1 PMP22 PNRC2 POLD1 POLE2 POLE3 POLR2H POLR2I POLR3D POLR3K POMT1 POP1 POP7 PPA1 PPAT PPFIBP2 PPP2R5B PRDM2 PRDX2 PRDX4 PREP PRKAG2 PRKCZ PRKX PRMT1 PRMT2 PSAT1 PSRC1 PTGDS PTGER4 PTPN12 PTPN22 PTPRF PUS7 PYCR1 PYGM RAB2A RAB3B RAB8B RACK1 RAD54B RANBP1 RASSF4 RASSF7 RER1 RFWD3 RGL2 RHCE RING1 RIPK1 RNASEH2A RNF11 RNF14 RNF19B RNF24 RPL23A RPL29 RPL36 RPL5 RPS11 RPS2 RPS3A RRAGC RRP9 RSL1D1 RSRP1 RUNX3 S100B S100PBP SAP30 SARS2 SCN7A SDCBP SDF4 SEPTIN11 SEPTIN4 SERINC3 SERPINB1 SERPINB8 SETMAR SGCE SIGMAR1 SINHCAF SLC12A5 SLC15A3 SLC16A1 SLC19A1 SLC25A44 SLC2A6 SLC30A3 SLC31A2 SLCO2B1 SNRPD1 SNRPG SPAG6 SPATA6 SPOCK2 SQOR STK17A STX16 SUPV3L1 SUV39H2 SYBU SYCP2 SYNCRIP SYNM TACC1 TAF12 TAX1BP1 TBC1D2 TFAP4 TFEC THEM6 THRA THUMPD2 TIMM50 TM2D1 TMBIM4 TMEM184B TMEM222 TMEM248 TMEM50A TMEM80 TMEM97 TMEM9B TNFRSF14 TOMM20 TOP6BL TPK1 TPMT TPPP3 TRAF1 TRAPPC3 TRIM28 TRIT1 TRMT1 TSKU TTK TTLL12 TWIST1 TXLNA TXNIP TYMS U2AF2 UBAP2 UBE2C UBE2S UBL3 UPP1 UQCRFS1 URB2 UTRN VARS1 VAT1 VAX2 VPS4B WDR12 WDR18 WDR37 WDR43 WDR91 WSB1 YARS2 YWHAB ZBTB16 ZBTB48 ZGPAT ZNF219 ZNF239 ZNF74 ZNF8
Column: 41419_2019_2033_MOESM6_ESM.xlsx-Supp_Table_4-Unnamed_1
Caption: Here, we compiled a neuroblastoma gene expression cohort from six independent studies and identified **4**  Supplementary Table S4

Paper: PMC6797810
